Paper: PMC5830443
Source: Rummagene, which extracts columns of genes from supplementary tables. Genes are given as human symbols even where the study used another organism, and not in the table's order.

Column: 41467_2017_2809_MOESM8_ESM.xlsx-Domestic_selective_sweeps-Unnamed_11
Caption: 28 in Mouflon (P-adj <0.01, Fig. 2a, Supplementary Data 3–4). Physically co-located bins (within **5**)  Supplementary Data 5
Genes (201): ABLIM3, ACOT12, ACOXL, ADAM22, ADAMTSL3, ADGRD2, ADGRF1, ADGRG6, AGBL3, AGMO, AHR, ANO4, ANTXR1, ARGLU1, ARHGAP26, ARID1B, ATG10, ATG5, ATXN7L3B, BCL2L11, BOC, BTRC, C4orf17, C6, CA10, CAB39L, CABCOCO1, CADPS, CALCB, CAMK1D, CARF, CCDC82, CCKBR, CCL28, CCR7, CCSER2, CD109, CD44, CDC27, CDHR3, CDK5RAP2, CENPC, CEP85L, CFAP418, CLDN14, CLEC16A, COPS5, CPLX1, CRADD, CREB3L2, CUX1, CYP4X1, CYTH4, DAPP1, DHRS3, DHX58, DIP2C, DMXL1, DNAAF5, DNAH2, DOCK9, DPY19L2, DSC2, DYM, EFNA5, EHBP1, ELAVL2, EPB41L5, EPHB1, ERICH4, ESR1, EXOC6B, FAM20C, FBXL13, FBXL17, FGD4, FLI1, FLNB, FLT1, FNDC3A, FNTA, FRMPD1, FRZB, FSD1L, FSIP2, FUCA2, GHR, GMDS, GRIK3, GTF2I, HDAC9, HIBCH, HMGA2, HOOK1, IGF2BP2, ITCH, ITGA5, ITPR2, JPH1, KBTBD7, KDR, KITLG, KIZ, KLHL20, KNTC1, KPNA3, KPNB1, KRT15, LARP1B, LCORL, LEF1, LMBRD1, LRP1, MAGI2, MAPT, MGAM2, MICAL3, MLXIP, MTMR9, MUCL3, MYCBP2, MYH8, NAMPT, NBEA, NCOR2, NOL10, NR5A2, NR6A1, NRG2, OSBP, OTX1, PAPPA2, PBX3, PDE3A, PDE3B, PDK1, PDSS2, PHTF2, PIGU, PLAA, PLCG2, PLXNC1, PPARGC1A, PPP2R5E, PRDX6, PSMC4, PTPA, PTPN3, PXK, RAB38, RANBP2, RAPGEF4, RASGEF1B, RASGRF2, RBM6, RECK, RFX3, RIOK3, RPA1, RPS6KA2, RSPO4, RTN4IP1, RUFY4, SCYL1, SEPTIN7, SERPING1, SIAH1, SIM2, SLAMF1, SLAMF7, SLC22A23, SMAD6, SNX25, SPAG16, SREBF1, STK3, STK32B, TAFA1, TBC1D2B, TCHH, TM2D1, TM7SF3, TMCC3, TMED2, TMEM131L, TMEM184B, TNFSF8, TRIM24, TSPAN13, TTC39A, UFL1, UNCX, UPF2, WDPCP, WFDC1, YEATS2, ZBTB1, ZC3H13, ZCCHC10, ZNF609, ZNF827

Column: 41467_2017_2809_MOESM8_ESM.xlsx-Domestic_selective_sweeps-Unnamed_12
Caption: 28 in Mouflon (P-adj <0.01, Fig. 2a, Supplementary Data 3–4). Physically co-located bins (within **5**)  Supplementary Data 5
Genes (388): ABLIM3, ACAA2, ACOT12, ACOXL, ACTRT2, ACVR2A, ADAM22, ADAMTS16, ADAMTSL3, ADCYAP1, ADGRD1, ADGRD2, ADGRF1, ADGRG6, ADGRL3, AGBL3, AGMO, AGTPBP1, AHR, AIG1, AKR1D1, ALCAM, ANKRD50, ANO4, ANTXR1, ANXA1, ANXA6, ARB2A, ARGLU1, ARHGAP26, ARID1B, ATG10, ATG5, ATXN7L3B, BARHL2, BBS10, BBS9, BCL2L11, BHLHE22, BMPER, BOC, BTBD16, BTRC, C11orf87, C1orf185, C1orf87, C4orf17, C6, C8orf89, CA10, CAB39L, CABCOCO1, CADPS, CALCB, CAMK1D, CARF, CCDC82, CCKBR, CCL28, CCR7, CCSER2, CD109, CD44, CDC16, CDC27, CDH6, CDHR3, CDK5RAP2, CENPC, CEP85L, CFAP418, CH25H, CLDN14, CLEC16A, CNTNAP5, COL11A1, COPS5, CPLX1, CPNE4, CRADD, CREB3L2, CRYBB2, CSF2RB, CUX1, CWC22, CYP4X1, CYTH4, DAB2IP, DACH1, DAPP1, DHRS3, DHX58, DIP2C, DMXL1, DNAAF5, DNAH2, DNAJB9, DOCK9, DPH5, DPY19L2, DSC2, DYM, EFNA5, EFNB2, EHBP1, EIF3H, ELAVL2, ELF3, ELFN2, EPB41L5, EPHB1, ERICH4, ESR1, EXOC6B, FAM20C, FAM78B, FAT3, FBXL13, FBXL17, FBXO8, FERD3L, FGD4, FLI1, FLNB, FLRT2, FLT1, FN1, FNDC3A, FNTA, FOXN3, FRMPD1, FRZB, FSD1L, FSIP2, FUCA2, G2E3, GALNT7, GHR, GLI2, GLI3, GLIS3, GMDS, GPAM, GPC5, GPRIN3, GRIK3, GRM8, GTF2I, HACE1, HAND2, HDAC9, HEPHL1, HEY2, HIBCH, HIPK2, HIPK3, HMGA2, HNRNPDL, HOOK1, HPGD, HSPE1, HTRA1, IFTAP, IGF2BP2, IGSF11, IKZF1, IKZF2, INHBA, IPMK, IRF1, IRF8, IRX5, ITCH, ITGA5, ITPR2, JAK1, JDP2, JPH1, KBTBD3, KBTBD7, KCNH5, KCNJ16, KCNQ1, KCNV1, KDR, KIT, KITLG, KIZ, KLHL20, KNTC1, KPNA3, KPNB1, KRR1, KRT15, LARP1B, LBX1, LCORL, LEF1, LMBRD1, LPP, LRFN5, LRP1, LRRC30, LRRN1, LRRN3, LUZP2, MAGI2, MAN1A1, MANEA, MAP3K8, MAPT, MARCKS, MBD5, MBOAT2, MEF2C, MEX3B, MGAM2, MICAL3, MLF1, MLXIP, MMS22L, MRPL39, MRPS9, MSANTD4, MTMR9, MUCL3, MYCBP2, MYH8, N4BP3, NAB1, NAMPT, NBEA, NCAPG2, NCOR2, NIPA1, NKX2-4, NOL10, NR5A2, NR6A1, NRG2, OBI1, OLFML2A, OR9K2, OSBP, OTX1, PANX1, PAPPA2, PAX6, PBX3, PCDH17, PDE3A, PDE3B, PDE7B, PDK1, PDSS2, PEG10, PHKB, PHTF2, PIGG, PIGU, PKP2, PLAA, PLCG2, PLEKHB2, PLXNC1, POLR1A, PP2D1, PPARGC1A, PPP2R5E, PPP3CA, PRDX6, PRELID2, PRMT2IP, PSMC4, PTGDR, PTGER4, PTPA, PTPN3, PXK, RAB38, RANBP2, RAPGEF4, RASGEF1B, RASGRF2, RASGRP1, RASSF8, RBM6, RCL1, RCOR1, RECK, RFX3, RIOK3, RIPPLY2, RPA1, RPL21, RPS26, RPS6KA2, RSPO4, RTN4IP1, RUFY4, RWDD3, SCAMP5, SCG2, SCIMP, SCYL1, SEL1L, SEMA3E, SEPTIN7, SERPING1, SFRP1, SGPP1, SHQ1, SIAH1, SIM2, SIPA1L1, SIPA1L3, SLAMF1, SLAMF7, SLC22A23, SLC28A3, SLC5A3, SLC9A8, SLITRK1, SMAD6, SMIM20, SNX25, SOCS2, SOX2, SPAG16, SPEF2, SPP1, SREBF1, STEAP4, STK3, STK32B, STUM, SUCLG1, SYT10, TAFA1, TAS2R16, TBC1D1, TBC1D2B, TBC1D5, TBX3, TCHH, THBS2, TM2D1, TM7SF3, TMCC3, TMED2, TMEFF2, TMEM131L, TMEM184B, TMEM196, TMPRSS2, TNFSF8, TNS1, TPRG1, TRHDE, TRIB2, TRIM24, TSPAN13, TSPAN17, TTC39A, UBL5, UFL1, UNCX, UPF2, USP28, VEGFA, VSTM2A, VWC2, WASF2, WDPCP, WFDC1, WNK1, YEATS2, ZBTB1, ZC3H13, ZC3H15, ZCCHC10, ZFAT, ZHX2, ZNF134, ZNF609, ZNF770, ZNF827, ZNF852
